Gene lists read by software from the paper's tables and supplementary files (Rummagene). Names were converted to human gene symbols, whatever the organism studied; row order is not kept.

Genes (27): ILF3, MMP1, MMP10, MMP11, MMP12, MMP13, MMP14, MMP15, MMP16, MMP17, MMP19, MMP2, MMP20, MMP21, MMP23B, MMP24, MMP25, MMP27, MMP28, MMP3, MMP7, MMP8, MMP9, TIMP1, TIMP2, TIMP3, TIMP4
Column: SRT-30-e13618.nxml-TABLE_2-Unnamed_0

Paper: PMC10928329
